Gene lists read by software from the paper's tables and supplementary files (Rummagene). Names were converted to human gene symbols, whatever the organism studied; row order is not kept.

Genes (6): LEP POMC LEPR MC4R SIM1 PCSK1
Column: CRIPE2025-1707315.nxml-Table_2-Gene

Paper: PMC12659972
